Gene lists read by software from the paper's tables and supplementary files (Rummagene). Names were converted to human gene symbols, whatever the organism studied; row order is not kept.

Genes (5): MYH7 TNNT2 MYL2 MYBPC3 TNNI3
Column: cells-08-00741.nxml--Affected_Gene
Caption: This study included 52 septal myectomy patients, as summarized in **Table 1**  Characteristics of controls and manifest HCM patientsMYBPC3MYH7TNNI3TNNT2MYL2

Genes (5): HSPB1 HSPA2 CRYAB HSPD1 HSPB7
Column: cells-08-00741.nxml--Unnamed_0
Caption: This study included 52 septal myectomy patients, as summarized in **Table 1**  Characteristics of controls and manifest HCM patientsMYBPC3MYH7TNNI3TNNT2MYL2

Paper: PMC6678711
